Paper: PMC13677135
Source: Rummagene, which extracts columns of genes from supplementary tables. Genes are given as human symbols even where the study used another organism, and not in the table's order.

Column: v1.xml-TABLE_2-Gene
Genes (10): ITK SH2D1A GATA2 RAB27A MAGT1 SLC7A7 AP3B1 XIAP LYST CD27
